Paper: PMC9411168
Gene lists read by software from the paper's tables and supplementary files (Rummagene). Names were converted to human gene symbols, whatever the organism studied; row order is not kept.

Column: 41467_2022_32754_MOESM4_ESM.xlsx-Figure_2e-Fig_2e; 41467_2022_32754_MOESM4_ESM.xlsx-Figure_2f-Fig_2f
Genes (12): HLA-B HLA-C HLA-A HLA-DRA IFNG PRF1 CD8A CD4 IFNGR1 TNF GZMB CD3D

Column: 41467_2022_32754_MOESM4_ESM.xlsx-Supplementary_Figure_5b-symbol; 41467_2022_32754_MOESM4_ESM.xlsx-Supplementary_Figure_5c-symbol
Genes (7): JUNB FKBP4 FASN ENO1 ODC1 VEGFA GADD45A
